Gene lists read by software from the paper's tables and supplementary files (Rummagene). Names were converted to human gene symbols, whatever the organism studied; row order is not kept.

Genes (1411): TNFAIP2, PMS1, MT-ND3, RPL18, WDR93, NAAA, IL17RD, MLIP, VAC14, SYN3, PCMTD1, SPINDOC, PRSS21, MAN1C1, TMPRSS11A, TTC3, TLK1, CCDC122, ZNF662, MEN1, TMEM161A, PRKACA, SERPINE1, KCTD3, PLEKHG5, DDX25, DGKQ, NTMT1, XPO7, PSMC2, CADM1, ANO5, TDRKH, HDLBP, MPHOSPH8, LIMS1, GPAT2, HIGD2A, ADAMTS7, RANBP10, LRP1, MLLT11, PLA2G4F, COQ5, FAHD1, KRT35, TNFRSF8, RCC1L, DEF6, SEC63, ZMAT4, ARRDC4, ZNF644, ZNF500, TRANK1, ZNF808, HYOU1, HDGFL1, FAM124A, SPCS2, GALP, KLF1, TNP2, OR10A3, KRT1, PER2, CPAMD8, SH2D6, PNPLA1, ABCB9, BIRC5, FBN2, CSNK1G2, NSD3, SPACA4, ADAMTSL1, ANKRD36C, HOXD8, P3H1, OCM2, SHISA4, GATC, ACOXL, ACAT1, WASHC1, TNFSF4, GBP1, PDE9A, TRPM5, LYSET, ATG16L1, PAX3, PRPF18, EFNA2, CCDC182, FXN, INKA1, SLC25A14, USP6NL, VSTM5, ADCY5, ATP6V1C2, MRPS14, MAML2, INCENP, PCSK9, SH2D4B, GTPBP10, MED17, OPTN, OGFR, RASL12, CCNQ, L3MBTL3, SMCR8, CLUL1, TYW1B, KRT83, LPCAT1, COA1, GPRC5C, HECTD3, SELP, BCL2L2, CAGE1, ALPL, RPS14, ULK2, NSUN3, SNX7, MBOAT1, MYSM1, MAP3K1, NLRP5, LURAP1L, NECTIN4, THSD7B, CACNB3, TTC32, RFX2, LY96, COBLL1, BRI3, TMEM54, ZNF701, LUC7L, MAST4, TUFM, ADAMTS17, F11R, HDDC3, EIF2A, COL9A2, FAM20C, PIDD1, PRM2, HEATR5B, TRIP4, ZNF223, RTRAF, PCDH17, PPP1CC, APBB2, ZNF132, ZFAND2A, C19orf44, SPPL2B, POLR2M, EMILIN2, CFAP69, PHC2, GALNT2, RBM23, CIT, NCOA2, FOXD4L3, RNF19A, ACTR3C, TRAPPC1, SDF4, ZNF665, ATAD3A, CLTC, RHBDL1, EIF4G1, CNDP2, CLEC16A, SPX, ASPA, GGTLC2, SH2B2, C6orf89, SLITRK2, ASCL4, GPR132, SRF, DCAF13, PPM1K, TOE1, ELAC2, RBMX2, KRTAP10-4, FAP, ERG, MED28, ATRIP, RHOT2, DNM2, SLC1A1, MT-CYB, RBPJ, GLG1, SCIN, STRA6, MYO6, ATP2C2, PECR, NDUFA5, CYTH1, FOXP2, MRPS34, AANAT, MTERF4, MTFR1L, BCAP31, RNF40, LETM1, RETSAT, POTEJ, CHGB, MOGAT3, PLPP7, MST1, ROS1, ARHGAP29, RASAL3, TEX11, ANKRD61, GPR137B, MTNAP1, MIDN, CCDC85B, SEMG2, CDK11B, SCAPER, MOCOS, PPP6C, AHCTF1, GNAQ, IL31, LYG1, ADAMTS3, MCF2L, EIF4A3, MS4A1, TPD52, MPP1, CCR7, STN1, NEDD8, INIP, TMEM26, CRCP, ZDHHC11, NIPSNAP1, C11orf68, THAP5, TRPM6, SYT5, SAMHD1, TMEM35A, DBR1, MTHFD2L, PTPRJ, AAMDC, NSF, C19orf12, RSPH9, UBXN11, DPH7, EFCAB5, NLRX1, SRSF11, SLC26A1, SULT2B1, VPS11, NR3C1, KLF18, GPR137C, GRM7, URB1, SHISA5, PCYT1B, CTC1, TCF3, TES, ZNF106, YIPF2, IL36G, ZAP70, OPHN1, ZNF41, ZFHX2, DSCAML1, MT-ATP6, DHX38, HYAL3, TMEM150A, CWF19L2, TRA2B, MGRN1, TM4SF5, RNASEL, RIMS1, DEF8, ZIM3, TMEM39B, HDAC10, DAB2, CEP164, CCDC7, FAM167A, C12orf57, ENGASE, LYG2, LAMTOR4, CDCA3, RSPH10B, MAP4K1, EML2, PARP6, CYP3A43, FSD1L, ADGRL2, AEBP1, TNS2, SLC15A2, ASH2L, SCFD1, GAREM1, PAFAH1B2, LARGE1, NUP35, GLTPD2, TMCO4, CELSR2, DUSP26, SYTL3, NRG1, C1orf56, ZFPM2, PPP6R2, GTPBP2, AIMP1, CERS1, PTTG1IP, KPNA6, ZMYM3, DGAT1, CCDC191, PDE6D, NDUFS3, CTTNBP2, TTC21B, COG4, GUCY1A2, CCDC149, ART4, SEZ6L2, ARHGAP12, ADAMTSL4, PKHD1L1, NEB, EHMT1, LIMS3, MAST1, SPOCK3, DDO, JCAD, PDE4DIP, ZCCHC2, MOAP1, RRN3, RASGRP3, ABHD8, HSPA13, C11orf52, AQP8, PMP2, ANKZF1, DHDH, PCP4L1, HTRA3, CCDC179, KXD1, NECAB1, RRP15, PHKG2, FURIN, TTLL12, CNTROB, KRTAP9-2, KRIT1, ABHD5, SMURF1, CKAP4, PRAG1, GALNT15, RSBN1L, EZR, TMED1, TIE1, OGDHL, ZNF608, BRD4, ACSBG2, ARSJ, FBRSL1, PHF12, GYPA, CMC1, ADA, CORO1B, GNB1L, LRRC17, CAPN2, GLDC, MLH3, DYRK1B, MUC20, SLC25A11, TRIM4, ZNF607, HAS2, SAMD11, MUC5AC, DUSP11, ARHGAP30, ZNF512, MBD5, DENR, SYN2, GTPBP1, LRRC7, GRIPAP1, GCAT, C3orf49, SQLE, RFX3, FAH, SKIC2, CTAGE15, SUPT6H, ZWILCH, GLIS3, DEGS2, PQBP1, CHCHD7, SSX2IP, NUTF2, PIMREG, BRSK2, RGPD5, DGCR6, S100PBP, TTLL5, ZNF354C, FOXB2, PIWIL1, PAX7, POLR2H, ESM1, PNMA3, ADGRF3, STEAP4, FUT8, DRAP1, GP6, TRIM6, ODAM, KLK11, GAL3ST4, DNMT1, AFMID, KANK3, AOC2, BCL9L, NOC4L, HYLS1, ORC5, TSTD1, ITGB7, HTR6, ZNF778, WDR75, HACD2, FIGN, ST8SIA4, SERPINE3, HNRNPD, CKB, GYG1, UTP11, RNASEH2B, PRDM7, ZBTB2, HSFX1, MALRD1, S100A4, MATK, UNC45B, ANXA11, COX6A1, KLHL10, MAGEA2B, NDUFA11, DCTN4, MUTYH, TMEM168, CCKAR, PNMA2, PRPF40B, NCF1, MEMO1, SSPN, EBNA1BP2, APEH, TSC22D4, LEMD3, PPME1, TTC7B, PRSS55, IL20RB, ZNF561, CYP20A1, RUNX1T1, SLC30A9, ANKEF1, TMEM67, EEF1AKMT3, CASQ1, KIAA1958, ARHGAP28, HERPUD1, UNKL, UBXN8, LMTK3, MFAP1, BTBD8, BNC2, SGSH, SPAG1, ST6GALNAC4, FZD6, PRKD2, NCK1, LILRA6, C10orf53, PEAK1, RANBP3L, ANKS3, PCYOX1L, DBP, GPAT4, SPECC1, TMEM175, SPDYE1, IQUB, SLC10A6, ZNF346, CSMD3, PLCXD3, MAP3K12, CFAP46, MYH2, TDRD12, SPRTN, ITGB1BP2, SCAF8, KIF17, HERC5, MAML1, KALRN, CWH43, CDC42SE2, EMC2, BCL2L14, KLHL24, NR1D2, ASIC4, RRAS2, SMPD4, UPF1, TRMT61A, ZNF572, TMEM266, WWC2, OTUD6B, OAT, STRN, SPINK4, USP7, KIF7, INO80D, SLC18B1, PLEKHN1, RND2, ZNF474, USP50, NUTM2G, TATDN1, KHNYN, ABCA1, ZNF844, HNF4A, SLC17A9, RTL8B, ZNF420, ANXA9, CEP295NL, ZSCAN9, EFNB2, PTN, TMBIM1, IQGAP1, GJB1, LACTB, TEKT5, PRKAR1B, CNGA3, TRIM54, IVL, TMEM132D, ABCC1, IFRD1, AP1M2, RFPL4B, CAPN13, ZNF300, PRLR, FIBP, USP37, CSNK1A1, AGO1, ZFPL1, NACAD, FCHSD1, FIBIN, MNMIP1, THOC7, RABEP2, RPS27L, WRAP53, ACVRL1, ARHGAP25, C1RL, SETD2, NGEF, RTL8C, SLC31A1, ARFGEF3, TCEAL5, SLC38A8, STX4, MAT2A, GSDMC, SPSB3, MR1, TSFM, RMND5B, KEAP1, MT1F, SEMA3C, LACTB2, PM20D1, ABCA9, SFXN3, DEFB132, BCS1L, FABP7, OXCT2, C2CD5, CCDC78, DOCK4, VSTM2L, HADHB, FAT2, MT-ND2, KRT32, SLC35B3, SNTB1, MAP2K3, DDRGK1, MATN4, SRARP, GOLPH3, PPP2R5C, PARVA, CSRP1, ANTKMT, TMEM150C, PWP1, ANK1, MRGBP, MRPL1, GLMN, RGS22, TAPT1, CRB2, GJC3, ZNF746, TDRD15, PYCR2, SHROOM4, BSG, ARHGAP42, PPAN-P2RY11, SEC11A, CADM2, CA1, PGAP6, ZNF706, MT-CO1, HIRIP3, CKS1B, LRRC43, KAT7, MSL3, TAB3, EFCAB8, NSG1, REEP1, HDAC4, FFAR4, ATN1, SLC5A2, DAO, TERF2IP, GNAI2, CRYBA1, FAM234A, ELMOD3, GPR158, OR4K17, HOXA1, ADAMTS9, TOGARAM2, KLF17, OR13A1, PPP3R1, TOP3A, CDH15, DDHD2, GCK, ZNF682, INPP1, PUM2, JMJD7, FAM20A, SULF1, KIAA1586, SZT2, ENO3, USP24, DEDD, MT-ATP8, TMEM170A, DNASE2, ZNF473, SLC25A35, TRIAP1, NAPSA, RP1L1, STAT5A, ALOX5, MRPS21, GSTCD, ADAM15, SGMS1, EMCN, REPS2, MRRF, ITGBL1, SNX1, TLN2, GPR50, EIF2B2, IFITM5, CPXM1, DDX31, DPP8, SLC24A2, RAPGEF2, SAMD14, OPRM1, SPINK8, MEPCE, JMJD8, SNX3, SLC38A3, ADAMTS16, AAK1, IGFL2, ADIPOR2, TTF2, MMP21, SPEN, PIGQ, HSPG2, AAMP, RALBP1, RGS7, CTNNA1, TRIM62, WDR90, CCDC40, NOS1AP, SYT14, FOLH1, S1PR5, TPMT, SGF29, DNAJB11, ATM, MYL6B, FANCA, PKD1L1, SPATA33, DOT1L, WDR35, CDKN1C, CATSPERG, BOLA3, SYT12, PRODH, TEX10, ZBTB39, TSPYL4, PADI4, SLC39A4, TBC1D15, FAIM, MEAK7, COL15A1, SLC26A11, HES6, HEYL, CMKLR2, GOLGA8K, B3GNT4, PELP1, NR2F6, UQCC2, PLA2G4D, MPDZ, PRB1, DEFA3, PRICKLE1, HMG20A, CAPRIN2, KCNT2, CDC42BPG, POU3F1, KCP, NOL4L, PEX11G, MAMDC2, RNF185, ABAT, NUP107, RNF138, CES4A, PLA2G2E, NCSTN, LAMA5, CAMK2N1, CCL28, NR1I3, CLDN14, RPL8, BMP2K, CUL5, PODNL1, TBX5, STRN4, C12orf76, D2HGDH, ARV1, CA12, TP53I11, EPHB4, NDOR1, CYP8B1, OSBPL3, SMIM29, ANGPTL8, MT-CO3, REP15, MCOLN1, B4GALT6, TSLIG3A, C19orf38, SERPINE2, SLC13A1, RHOT1, EPB41, NME8, AKAP8, NAIP, POLR3E, FER1L6, DHDDS, NONO, PMM2, SLC24A4, EIF4G3, ST3GAL6, NPIPB3, RECQL4, SLC27A6, PEX10, MFSD8, GIPC1, CCDC159, CLDN19, NECAB3, TEKTIP1, ITGB1, TMEM151B, TMEM219, EMC10, ATP2B3, ZDHHC15, DDX60L, FTCD, FGFR3, KLLN, TRIM56, INSM1, LHX6, SRP72, WNK4, PHF1, VPS72, CLK4, RNF126, VSTM1, SNN, MTDH, UBOX5, PDSS1, ORM1, RSAD1, PCDHB1, MORN1, CPSF1, CT47A6, AUH, CATSPER1, TSPAN18, USF1, CUL3, TK1, SYDE1, IFI6, ZC3H7A, NKX6-1, PSORS1C1, LRCOL1, SIAE, NT5DC2, SMAP2, FCER2, BRD9, VAMP3, C6orf15, MAGEA10, L2HGDH, NPTX1, ZNF414, POLE, SOWAHC, FZR1, NRXN1, GOLPH3L, SKIC3, ITGB2, ABCB5, MT-ND5, ATXN7L2, B4GALT3, GIPC3, TRAF1, LAT2, PPIG, NHLH1, BPHL, FBLN7, SDAD1, HERC2, LRRCC1, ASZ1, ZBTB37, COMTD1, ATP8B3, TRIP10, ARL6IP5, PAICS, UPK2, SS18L1, ACKR2, PI4K2A, NUDT16L1, BNC1, CLIP2, COLEC12, ZNF804A, TTC38, MT-ND6, ALPK3, BCAN, PHLDB1, TRPA1, PRDX1, KCNK3, PPEF2, RAB39A, CXCL12, PABPC1L2B, SMIM7, CASP10, FAM76B, FUBP1, CCDC144A, LINGO4, ADGRE2, SULT1A1, PTGFR, MCM3AP, ODAD2, CPT2, SOHLH2, B3GALT6, PSORS1C2, NXT1, PLEKHB1, OSR2, CARHSP1, TP53, UQCC4, SEPSECS, RUVBL1, GM2A, C11orf65, ACYP1, ARNT2, ARID3B, YEATS2, PICK1, MTMR9, SAMD5, TIMCC, HOXC5, CA6, KATNB1, CTNNA2, PLIN2, PLEKHA3, GCHFR, RPTOR, TMC1, EI24, LMAN1, NUP43, THAP2, PIGC, IFNLR1, CRYL1, AXL, ZNF707, SLC25A34, KLKB1, ERBB3, DENND11, MYO5A, DPH3, MAPK15, RAB40C, ZNF672, STAG3, VGLL3, ZBED11, CUL9, HNRNPH3, ENO2, ZNF451, ST3GAL3, TACO1, SLC40A1, ZNF185, RPL30, MT-ND4, SLC25A23, S100A3, SULT1C4, CENPT, FBXL16, CDKN3, HPCAL4, MT-ND1, MT-CO2, BTD, CCDC190, LPAR3, MDFIC, COPG1, HMBS, MYCBP2, TOGARAM1, PTH1R, AHDC1, CREB3L1, DNAJC25, PIGU, DGKB, TUBGCP3, TCIRG1, DNAH7, SEMA4A, MIGA1, KLRC4-KLRK1, GSTZ1, NFE2L1, LIAT1, OTOG, TMX3, ALDH1B1, TIMM29, SRPK3, EIF5B, DPYSL2, HMGN4, MBOAT7, EXOG, COX14, TAFA1, DENND4A, INPP5D, TFAP4, INTS6, FANCF, JADE2, POLR2J3, SMARCD1, MKNK2, SNAPIN, SLC52A2, SORL1, FHOD1, ADAMTS2, ARHGAP33, ACVR1C, TACC1, KRT10, SSBP3, NDUFB5, KMT2A, TFAP2A, NHERF4, ENTPD6, SAFB2, C7, GAB3, KCNK9, KLK10, IKZF2, AP5M1, ZSCAN21, MOV10, ZC2HC1C, ATPAF1, GLYR1, TREH, FBXL19, LAMP2, CLDND1, LPCAT3, NEK10, RPUSD2, CFTR, RLN3, SCRG1, CUX1, HYPK, CPA5, ASCC2, UBE2K, C9orf85, TOMM40L, SUCNR1, PRAM1, CELF3, HAGH, IL12RB2, ZKSCAN3, DUSP21, POLA2, MAPK8IP3, INPP5B, MCRIP2, RAB5C, MCOLN3, MAP2, SCAF11, ZNF596, RFC3, ALDH7A1, MED6, ABCA5, ABHD12B, TOMM70, ISCA2, LGI3, NABP1, OSBPL1A, DNAH11, ZNF683, SH3BP4, MMP8, DCAF15, TMEM231, S100A2, BCAS1, CLEC17A, ZNF140, CCNJ, ZNF33A, SLCO2A1, FAM114A1, CCDC154, MS4A4E, IL6ST, SDHB, NLRP4, PLEKHS1, DFFA, NOS1, ASIC2, ZFTA, IGFBPL1, ZNF10, AGMO, LILRA5, SOD3, MT1H, CDIP1, GAK, MIA2, NFRKB, SEPHS1, PHF7, B2M, DESI1, RFESD, GPC4, ZNF638, ZNF891, PPEF1, UBP1, PLPP5, SLC16A2, EFNB3, VPS13B, KRT13, ACOT1, WNT5B, ARID2, IL40, KCNG4, GRHL2, RNF38, MTPAP, SPATA12, KRABD1, SAMD3, OLAH, ZNRF1, CBX1, HDAC9, SAMD1, KDM5A, LRP2, WSB1, GNG2, IKBKG, RABL2B, LDAH, DUS3L, DNAJB7, NEGR1, INVS, NABP2, PER3, CYLC2, SBNO2, COMMD6, PHTF2, HNRNPA1, FYTTD1, CEP152, HS3ST3B1, ANKRD28, MAF, ABHD2, TMEM100, NBAS, PPFIA2, TP53BP2, RTP5, TMEM82, RIMS2, MAGI2, SLITRK5, CD180, SEMA3F, RIF1, RUMY3, GDA, C8orf74, GTF3C4, DDX54, TARM1, GAA, MFSD6, POU6F2, SLITRK3, CDR2, GBA1, SMN1, TXNDC9, CELF5, ASAH1, FNBP1L, DLEU7, ORAI3, UNC45A, COX6B1, ATXN2L, GDF6, VMA21, ZNF112, EXOSC4, VPS26C, SYT2, CST6, KRT12, ADD3, GPR119, ZNF786, AKNA, CUL4B, SIK2, PDP1, ARHGAP35, PGP, PRDM4, FDFT1, NLRP7, DBNL, HAP1, TIMP2, CHERP, SH3GL2, RHBDF2, CFHR4, SNRNP48, WRNIP1, MCTS1, FAM53C, FER, S1PR4, CDH11, DLGAP2, OSBPL2, PFKP, RER1, METRN, ZFC3H1, POGLUT2, ASPRV1, SPA17, NID2, SLC6A8, CNNM4, LRRC49, PNMA1, PKMYT1, TENM2, COL9A3, TMEM70, ARHGAP15, STK17A, GPRIN3, SLC8A1, ZDBF2, GLP1R, BEAN1, NUTM2E, NT5C3A, STEAP2, CTSO
Column: jciinsight-9-172336-s272.xlsx-1DEseq2_Report_AA_BL_vs_EA_BL-Unnamed_1

Genes (417): GPR107, RRAS, ARL1, RBBP7, TUBB8, GATD3, EXOC3, G6PD, DDX5, FERMT2, AHCYL2, AQP1, TMEM181, SNRPD3, OXSM, PPIL3, RAB23, KRT9, MYO5A, ALDH1A1, KNG1, PARP9, ATP5PB, APOB, NFU1, ADD1, BCAS2, HVCN1, PEX14, MYD88, AGPS, FBXO7, ESRP1, NRDC, EIF4G2, DUT, TMEM258, GLS, PITRM1, SNX6, ANKRD17, LAMB3, CLNS1A, GDPD3, PLCH1, GOLIM4, RABAC1, YES1, BAIAP2L1, LARP1, GOLPH3L, STING1, FXR1, LARP1B, BCL2L13, SF1, ARL2, MRPL12, CCDC47, TOX, CLPB, FYN, GBA1, FUCA1, CDK3, ZC3HAV1L, PRPSAP1, EIF3A, TES, UCHL3, KPNA3, NAA50, CCT6A, PPP2CA, IRF3, MACF1, NF1, ATP6AP1, RBM15, RPS6KA1, PTRH2, GAK, CPSF3, SLC39A11, TRADD, SCYL1, UAP1, BDH2, NFYC, MCM7, BCKDK, UBA3, TUBB, AKR1E2, VSIG2, GRSF1, SERPINA6, RAB6D, RFT1, DNAJC10, PIR, SEC23IP, SSR3, SERPINA5, DDX3X, NOP2, JCHAIN, DNPH1, CTPS1, RPS10-NUDT3, TIPRL, NTPCR, SLC12A7, TNS2, HINT3, NUCB2, PLD3, SFXN3, CDK5, SERPINC1, GATAD2A, TIMM22, DENR, RCN3, MTOR, PRP4K, KPNA4, CRK, SQSTM1, NEDD8, EMC8, LAMP1, TLN1, PDLIM4, ETV6, ITGAX, RAC2, RSU1, PTP4A1, MAP1B, ACTG1, MAP2K2, UBE2D2, DNM1L, ACTB, RALYL, TRMT10C, TBC1D8B, ACOT2, RPL34, IL16, SELENOT, CORO1C, PSMC5, CEP290, TRAPPC3, EIF2B5, GLRX3, MRPL15, USP9X, UBE2Z, PNPT1, KLC2, DYNLT1, NAA10, RAB5A, ARPC5L, UPK2, CSE1L, DPM1, PAPSS2, XPO1, RAB6B, MTX2, NUP93, TIGAR, CLDN6, ARFGAP3, RHOC, DERA, POLR1C, PSMD14, BAG6, HERC4, INF2, DFFA, HBG2, IARS1, CD34, ATG4B, COLGALT1, CALU, HNRNPLL, CHMP6, DPM3, PLIN3, TIMMDC1, GNPNAT1, DNM3, PTK7, ATP6V1D, AGO2, RAVER1, OXR1, HECTD3, ALDH2, SRRM1, EPS15L1, CYC1, RPS28, OGT, AGK, CLSTN1, TRIM47, SERPINH1, KPNA6, NCBP2, CLPP, HNMT, HSPD1, PRKAG1, PCYT1B, STRAP, TRNT1, MMGT1, G3BP2, TUFT1, PTPN1, AK4, COMMD2, DNAJC13, CBLC, GK, COX4I1, BLM, S100A4, KCMF1, GNL1, MCU, GATD1, YTHDF2, MTX1, PUS1, ZFPL1, DPF2, ALDH18A1, NDUFS8, UQCR10, TMSB10, LAMTOR3, DENND10, CDK1, IPO4, MVP, ACSL4, UBE2O, RTF2, SUCLG1, HSPE1-MOB4, ANK3, TTC38, SEC16A, RANGAP1, RPSA2, NECTIN1, STAM2, SRSF11, KIF20B, TNS3, FEN1, TNPO1, AGPAT1, ACOT1, NUP54, PECAM1, DBN1, PTP4A2, CDC16, MCMBP, GSTM2, NDE1, APIP, OGDH, SLC35E1, PDHB, HDHD5, ECPAS, XPOT, EPDR1, IGF2BP2, AKR1A1, ACYP1, ATAD3A, IPO9, SUCLA2, LOC102724023, DDX19B, STRN, TBCD, PSMC1, COPS7B, SP100, FKBP1A, MCM5, BAG2, LPCAT3, ALB, KRT15, P4HA2, FH, DDX19A, DHRS4, DCTN2, ZC3H11A, STOML2, OXCT1, USO1, NDEL1, MSH2, P4HA1, GAPDH, ACTR10, DR1, INSR, CAND1, MAN1A1, TAPBP, TM9SF3, MTHFD1, NCK1, LDHAL6B, PSCA, GTPBP1, STAMBP, UMPS, NUDCD2, ELMO2, CRTAP, EIF4E, CD81, LAMA2, VAC14, REPS2, CHD3, NEDD8-MDP1, REEP6, NIFK, AARS2, POLD1, CAPS, MYL3, EIF2B2, MT-CYB, CDK2, MPV17, HDDC2, NEK9, ZNF512, HPX, RPLP1, NNMT, PLPP1, SMS, PLRG1, PPM1A, CEACAM1, SNAP23, IPO7, LONP1, MEAK7, EDC4, IMPA1, OTUD6B, CYBA, RAB3GAP2, KYNU, LAMTOR4, APOC1, HMOX2, QTRT2, MRPL19, UBE2D4, MFN1, RPS6KA3, CNN2, MRPL1, GALNT7, PATL1, SLC16A1, ECI1, IGF2BP1, TF, CKAP5, DDX21, NFKB2, NUP43, FUBP3, UFC1, UCHL5, ACACA, PLCD1, CTBP1, VPS18, DYNC1LI1, CRYAB, INPP1, RABL3, COPS3, MICOS13, LGALSL, FAM120A, DIAPH1, NCK2, ATP6V1E1, HLA-DQB1, EPS8, NDUFA5
Column: jciinsight-9-172336-s278.xlsx-Sheet1-Supplementary_Table_4_A_Differential_proteins_from_AA_BLCA_and_EA_BLCA_tissues_using_mass_spectrometry_based_proteomics_analysis_from_Figure_1C

Genes (975): NPAP1, BTBD6, SUSD2, CCL21, PHAX, HEXIM2, TMEM198, DHX9, VAMP8, PDE7A, AQP7, PPIB, SOS2, FGG, SLC45A1, ROS1, TRDN, ZNF79, INTS6, CES4A, TEX55, JMJD7, KRTAP19-1, UBE2U, ZNF285, UTY, CASTOR2, PLEKHH2, GPT2, BRWD1, ZDHHC22, COIL, GTF2I, CIB4, CD226, PFN1, RUNX1, GDPGP1, SYNGAP1, LBX2, WNT7A, ZNF106, OR52B6, BPIFC, PHF5A, BAAT, C3orf80, GRK3, POLR3G, CCM2L, NUDC, KCTD21, ERI1, RALBP1, TMEM245, TSPAN16, SLC34A1, MPPED2, SEZ6, KIF12, ATCAY, MAPK8IP2, PADI6, MMRN1, ARSA, UFSP2, PEX14, CHD1, SERHL2, SPIN4, OR8S1, NYAP1, DIPK1B, MBTPS1, RFC2, CDK8, RBMY1D, ATP8A2, PRX, RNF208, CIMIP2A, NUTF2, KRTAP13-4, CFAP299, AKAP6, S1PR5, KRTAP15-1, ZNF212, DHDDS, FOXN2, FEZ2, GMNN, JARID2, UBR1, BID, ILF2, MXD1, LRRIQ3, PSEN1, C10orf105, SEC14L2, CEACAM18, EMP1, UBE3A, CHMP4B, AKIRIN1, SUCNR1, SLC35F5, ANKLE1, MATCAP1, NSFL1C, SLC25A29, ARFGAP2, ANO4, SLC13A3, KCNE1, LSM14A, SLFN14, NUP107, VAX2, MPV17, BST1, ALX4, PPHLN1, MAFB, MAPRE3, COLEC12, NUB1, ECH1, MRPL37, OGDHL, NBPF20, TES, PISD, ZNF879, PAG1, WDR86, SH3RF1, ARHGAP31, MYLK3, GABRA5, CD200, HAS2, FKBP1A, SELENOP, NFATC2, PAFAH2, RP1L1, COPZ2, HTR7, SENP6, LPCAT4, ZNF736, TAF3, PRKAR1A, ZBTB3, RNF212, RIC1, MESP1, MCM6, EPHB2, SOCS4, EPHA10, RAX2, SH3PXD2B, GPKOW, TSPAN8, MPZ, ZNF19, CRB2, SHOC2, HOXB9, LGALS8, CACNA2D4, KRT13, MDFIC, IRF2BPL, SIGLEC8, NMNAT1, ORAI2, ANKRD34B, SLC35B1, LMAN2, SEMA3A, SKIC2, MIB1, SRSF9, HEBP2, IRAG1, STC2, ZKSCAN4, XKR7, MTCH2, FKBP7, GTPBP8, EPHX1, PLXDC1, NDUFS8, CTSW, ATG12, CCDC150, MGME1, CCNL1, TEX38, CCNF, FUBP3, CUL7, ZNF783, ZNF26, SHB, TMEM106A, PHC3, CFAP36, RABEPK, TTN, CRTAP, GAD2, CASZ1, INTS7, CIT, PXDC1, MTMR4, RASGRP3, CBLN2, CADM1, CCL17, CREB3L1, ZNF513, MTCL2, NRK, CMKLR2, ULK4, SNRNP70, NRXN3, ASIC4, TDRD9, VWA5A, WEE1, PLPPR1, SCHIP1, POGLUT2, TACC2, CAST, EPOR, PI4K2B, PLIN4, IGF2R, TRIM63, ACP2, TAFA1, SLC39A10, IFT81, DNAAF4, CD74, DMRTA1, KRT15, CACNG8, PDIK1L, DHRS7B, RREB1, JAK2, SCIN, U2SURP, TMEM255A, ERLIN1, SYVN1, CD163L1, MPP3, VTCN1, TRDMT1, EIF3B, MYH2, RPS6KL1, EBF1, AMN, CCR9, SLX9, ERCC1, SYNDIG1, BRIX1, HTT, STAB2, TCTN1, INSM1, PLCD4, KBTBD13, PAQR7, MED17, LRRFIP2, CTDSP1, CHRNA2, TSPAN32, KYNU, MBOAT2, CWF19L1, PLCB2, PRPSAP2, USP13, PMVK, TSEN15, AFF3, LGALS14, DNMBP, TBC1D3D, KCTD7, CMIP, DNAJA2, RNF224, ARID2, KCNK9, PLAGL2, LRRC23, ZC3H12D, UGT8, C10orf53, BPNT2, ZNF432, RETREG1, VCAM1, GPD1, GPRIN1, MOB3B, IWS1, SIRT3, PTDSS2, TBX21, ADGRG5, RICTOR, DALRD3, TWIST1, IQCK, CNMD, SRSF7, C11orf68, GCM2, ACP3, DNAJB1, TEX264, WAS, KRTAP19-3, BSDC1, SLC17A6, DSN1, IRAK1BP1, DDX43, GAGE1, AAGAB, FRMD4A, ENC1, GKAP1, TUSC2, KLHL10, TRAPPC14, TEKT5, SCN5A, HEATR1, ABTB1, RGS14, MYCN, ZBTB8B, SHISAL2B, MAPK3, ASB7, DNASE1L2, CCBE1, RC3H2, MDFI, DOLK, TMEM89, MATN3, SLC41A1, FER1L5, TK2, FBP2, CACNA1I, MXI1, BTBD3, GSTM5, RIIAD1, ZC3HC1, MAN2B2, ZFAND4, CAPN10, YEATS2, MEF2C, YJU2, ZNF571, NMRK2, SOX4, LRP4, B9D1, ILRUN, RXRG, GOLT1B, SLC4A2, UTRN, ILKAP, RIOK2, USP37, TP53TG3F, DMC1, RALYL, PGF, ESPN, REEP3, AAMP, OR2L2, CT45A5, ENO3, FCRLB, TGFBR3L, CIART, STPG1, RPGR, CELSR2, GSDMD, TMEM160, IFNE, CMA1, DPP6, VPS4B, RASA4, ANKRD27, TBX6, PLET1, COL8A2, SHISA9, KRTAP5-7, RD3, SPDYA, ZBTB40, WFDC10B, GEMIN6, MAPK1IP1L, UTP3, ATP5MC3, ABCA4, COL3A1, FGD2, MUC4, PLIN3, FAM181B, RNF8, WFDC8, HFE, PTPRS, TARM1, MDK, PCID2, PLD3, UBTD2, SELENOK, CFHR5, NDRG3, CLDN9, F7, CSNK2A1, IFITM2, OR1I1, PASD1, TRAF3IP3, FOLH1, CFAP100, ATF7IP2, BTAF1, RB1, CAPZA2, MYRIP, OGFRL1, GPR160, CEP170B, ARHGEF15, ACTR3B, LRP12, SPX, RARS2, SYT1, HMGCS1, EIF3H, HSPB3, ADD2, SLC16A6, CATSPERB, MS4A6A, ZNF577, SEL1L, ZNF560, MAPK1, CIPC, EDARADD, SPIB, LAPTM4A, TIFA, DNMT3B, TFCP2, PUS7L, BDNF, NOC4L, FAM114A1, CLCA2, SLC25A3, ZNF44, ACAD10, LRCOL1, MUL1, EPPIN, SECISBP2, RILP, SRF, PALB2, LRWD1, CDO1, SWT1, PPCS, WFDC9, KRT12, MYL2, SPEF2, RGS22, CLIP3, C1QTNF6, TMEM150C, LARGE1, NYNRIN, LCA5L, HDLBP, NUTM2D, REDIC1, ZBTB38, KCNK15, LRTM2, RNASEH2B, DACH1, EXTL1, ZP4, PAK6, TBC1D28, ASPG, PTPRR, SLC16A7, USP4, ELOVL2, G3BP1, GHRHR, TUBB4B, AJM1, PARS2, FAM180A, EYS, GPR15, METTL2B, CCDC71, GIGYF2, ACSBG1, SCLY, NGFR, OSTM1, PSG1, IFITM3, TTC17, MAP2K6, BET1, GYS1, RAB19, NAA40, RGMA, ZNF30, SLX4IP, IBTK, ARPC1A, GRAP, CCNA1, CYB561D2, DPYSL5, B4GALNT4, TNFRSF4, GRIP2, KIF5C, LIN7B, CRYL1, PER2, KCNS2, F13A1, GREP1, KIN, PPM1K, ICAM2, CAP2, FADS6, NIPSNAP1, TTLL5, PROM1, KRT78, PAM16, RNASEH2A, DEPDC1B, CPOX, NUP153, KCNH8, ELP4, CDADC1, CHI3L1, TEX36, ZSCAN20, SERPINE3, ONECUT3, HDIP1, CSE1L, ZNF385B, SLC9A3, DAW1, ATG16L1, STAT4, PICK1, ZNF71, MTNR1A, CNNM1, GPR20, FAM171A1, CFAP141, RD3L, DNAJC21, TMEM156, HRNR, CHST6, MAGEA6, ACE2, RMP64, CPVL, PGGHG, GNGT1, ACTL7B, TMEM130, SLC6A6, NAP1L2, STARD9, ARPC5, CAVIN1, GALNT16, STPG3, TRIM6, KLHL14, ASB13, SH3BGR, E2F3, LMBR1, ROBO2, DCLRE1A, FAF2, GRM7, HERC4, PGM5, SYNM, ACSM5, ACSS1, MMP11, FGFBP3, CDC45, GOLGA4, PLEC, FDXR, STEAP1B, RBM48, DDX11, STK38L, FBXW2, DSP, SVIP, NLRX1, SIGLEC10, TMEM235, RDX, NELFB, RPL11, CNOT2, AHCYL1, KDM1B, TRHR, SUPT20H, PPP4R1, EPM2AIP1, IL3RA, SPDYE3, ERO1A, CA12, CLDND1, PALS1, TIMM44, SPIN2A, MPDZ, PYM1, PPP1R3G, GLIPR1, JAG1, IGSF3, TMEM11, PLCZ1, FAM187B, PDZRN4, ME3, HHATL, FBXO10, GYPE, SERTAD1, S100A10, ZFPM2, SPSB4, POTEJ, TEKTIP1, ZNF66, GJC1, IRGQ, CCDC134, SAMD9L, TMT1A, CACTIN, ARPC2, PLEKHG5, UTP20, MAMSTR, LHCGR, GET1, TMCC2, ARHGEF3, KNL1, ZNF41, MYPN, SH3BP4, KBTBD8, RRAS2, LYST, MAPKAPK3, TIMELESS, HACD4, ATP23, TRAPPC2L, PCGF6, LLGL2, PGAP6, MON2, KDM4B, ATN1, PKMYT1, TMBIM1, PHEX, SOX17, KRAS, ZNF235, AHDC1, SERTAD3, CDX4, MXRA8, PPP1R12A, KIAA1549, MTFMT, PIM3, LNPEP, PDZK1, NLRC3, CT45A6, FCAMR, SCNN1B, LANCL2, NAF1, H1-1, C4A, CD83, SPIN2B, ERN1, PRUNE2, LRAT, INKA1, TMEM254, GFPT1, CAND1, LTBP1, PRICKLE1, NSD3, CYP4F22, ACSM2A, MZB1, DCLK2, TMEM131, IL13RA1, MRPL43, TOR4A, SYNE4, ALDH9A1, ACTR1A, PAPPA2, TMEM212, ATP1B1, ARSB, SNRNP40, TCEA3, DUSP21, FAM107B, NOX1, PPP2R2C, ZNF732, HHLA1, KLK11, PRR29, ZFP41, HAT1, RTBDN, PRM3, RPS6KA1, GEN1, CCDC89, C1orf56, PRODH, SEC23IP, IGFN1, SMPD2, MRPL10, ACO1, ZNF721, RBM6, LYN, PDHB, SVEP1, PPBP, GRB7, PPIG, KIF6, ZFHX4, ARHGEF10, COPS2, WDR87, CT45A8, ALDH1B1, ASGR1, CPT1A, TMEM82, CNDP1, TSLIG3C, AADACL4, GRTP1, RNF223, GSTM3, TMEM8B, SSB, FLRT1, SLC34A3, EMP2, VSTM1, RCAN2, NPY2R, ADAM17, NEU2, RTN4IP1, CPNE3, PIP5K1C, IKBKG, SLC30A2, POLR2J, SLC6A18, NOSIP, PVALB, CXCR1, ANKRD33B, PSMF1, CA5A, XAB2, LDLRAD4, ZNF660, AACS, PLAG1, DDX39A, DPP9, OSBPL11, SLC3A2, TBXA2R, CRACDL, GPR88, MRPS11, EPHB4, BTG4, GP1BA, KRT84, ZNF554, ZNF324, CKLF, AK9, IKZF2, USP22, OOEP, CACNA1E, MIDEAS, RDH11, PROK1, RHBDF1, C10orf67, PCDH17, TMEM135, UTP6, HRCT1, NDUFB5, EMSY, CCZ1, RIPOR2, FAM32A, MEI4, DSE, EVX1, ADAM23, JAG2, MID2, ZNF142, KIF17, ZNF567, GSDMA, PTGER2, FA2H, PRAMEF6, RNH1, AGBL3, TSLIG3A, KRTAP5-11, SLC2A3, SLC25A25, SNX2, ZDHHC23, BCKDHA, NHERF2, LRP2, RSPH6A, SLC11A1, NPR3, ASB2, AP3S1, ERCC6L2, C19orf44, ADCY1, KCNU1, SDR42E2, LILRA6, MCM5, VIL1, LDB1, ELP6, EMC1, TAS2R3, KRT4, AFP, DENND3, ZHX3, AP1M2, NFIB, CKAP2, TCP11, RUNDC1, PGS1, MSANTD1, LZTR1, MINDY3, DDX20, MS4A2, GALNT2, SPRR3, USP31, SEMA3G, WSB1, HMGB4, CRYZ, ADAM29, SMIM24, KRTAP17-1, EXOG, WDR12, NEK1, PLEKHA3, PAWR, RGS7BP
Column: jciinsight-9-172336-s281.xlsx-Sheet1-Unnamed_1

Paper: PMC11385078 (part 1 of 2)
